Source: Rummagene, which extracts columns of genes from supplementary tables. Genes are given as human symbols even where the study used another organism, and not in the table's order.

Genes (921): ABCD3, ABHD15, ABHD17C, ABHD18, ACADSB, ACBD4, ACKR3, ACO1, ACTL9, ACVR2B, ACYP1, ADA, ADD1, ADGRB2, ADH5, ADISSP, ADO, AEN, AFDN, AGGF1, AGPAT1, AGRP, AKAP12, AKR1A1, ALDH3A2, ALDH4A1, ALDH7A1, ALG6, ALG9, AMMECR1, AMZ2, ANGPTL2, ANK1, ANKMY2, ANKRD23, ANKRD33B, ANKRD46, ANKRD9, AOAH, AOX1, APBB1, ARFGAP1, ARFGAP3, ARHGAP15, ARHGAP27, ARHGEF40, ARPC5L, ARRDC2, ARSK, ARSL, ARVCF, ASRGL1, ATAD1, ATG10, ATP10D, ATP23, ATP2A3, ATP5MC1, ATP6V1G2, ATP7B, ATP8A1, ATXN2, ATXN3, AUTS2, AZI2, B4GALT2, B4GALT6, BAG3, BAX, BBS10, BBS5, BCAR3, BCL11B, BCL2L1, BCL2L2, BCS1L, BEX5, BICDL1, BIRC2, BIRC3, BLK, BLNK, BMPR2, BOLA1, BOLL, BORA, BRD2, BRD4, BSDC1, BUD13, C14orf132, C1GALT1, C1QBP, C1orf54, CACNA1A, CACYBP, CALD1, CAMK2G, CAMK4, CAMSAP2, CAP2, CAPN1, CAPN3, CAPN5, CARD11, CARD8, CBFA2T2, CBX4, CCDC120, CCDC163, CCDC34, CCDC93, CCM2, CCN2, CCNI, CCSER2, CD151, CD1D, CD2, CD200, CD22, CD247, CD28, CD3G, CD40, CD5, CD58, CD7, CD70, CD79A, CD79B, CD82, CD8A, CDADC1, CDC25B, CDK9, CDYL, CELF5, CENPO, CEP104, CEP128, CEP135, CEP44, CEP63, CEP85, CEP85L, CEPT1, CERS6, CES3, CFDP1, CHCHD10, CHCHD6, CHD7, CHRNA1, CHST11, CHST15, CITED2, CITED4, CKAP4, CKLF, CLCC1, CLEC4A, CLIP3, CLPX, CLTC, CLTCL1, CLUH, CMIP, CMTM7, CMTR1, CNEP1R1, CNIH3, COA1, COG1, CORO2B, COX11, CPM, CPNE2, CPVL, CREB5, CREBBP, CRELD2, CRMP1, CRY1, CSF2RB, CSRNP2, CSRP2, CTAG2, CTNNA1, CTNS, CUL1, CYBB, CYTH3, DACT1, DAGLB, DBP, DCAF7, DCAKD, DCANP1, DDC, DDIT4L, DDX50, DEDD2, DELE1, DENND1B, DEPP1, DERL3, DGKA, DHX33, DHX35, DHX58, DIP2A, DIP2C, DIPK1B, DIPK1C, DMXL2, DNAAF9, DNAJC27, DNASE1L1, DNPH1, DOK3, DPP7, DRAP1, DRC8, DSP, DUSP1, DUSP15, DUSP18, EBF1, ECHDC3, ECI1, ECPAS, ECT2, EDEM3, EEIG1, EFNA4, EGFL7, EHBP1L1, EHMT1, EIF1AD, EIF3K, EIF5A2, ELMOD3, ELOVL2, ELOVL5, EML5, EML6, ENG, ENO2, ENPP4, ENTPD1, EOMES, EPCIP, EPDR1, EPHB4, EPOR, EPSTI1, ERC1, ERGIC1, ERO1B, ESAM, ETS1, EVC2, EVL, EXD3, EXOC4, EXTL2, F8, FAAH2, FABP6, FADS3, FAF1, FAM169A, FAM20C, FAM222B, FAM241A, FAM3A, FAM76A, FAN1, FANCE, FBLN2, FBXL20, FBXO42, FCHO2, FGFR1OP2, FGFRL1, FHIP2A, FHIP2B, FIRRM, FKBP14, FKBP4, FLAD1, FLII, FLYWCH2, FMNL1, FOXO1, FOXP4, FPGS, FRA10AC1, FRMD6, FSAF1, FSD1L, FZD3, GAB1, GAL3ST3, GALNT14, GALNT7, GANAB, GCLM, GCSAM, GDAP2, GDF9, GEMIN7, GFI1, GGA2, GGACT, GGH, GGNBP2, GID4, GJA5, GK5, GLB1L3, GLIS3, GLMP, GLRX, GLRX5, GMIP, GNA11, GNA12, GNAI1, GNB1L, GNG7, GNPDA1, GNRH1, GPC3, GRHL1, GRINA, GRK3, GRK5, GSDMB, GSE1, GXYLT2, HAP1, HCK, HDAC4, HDGF, HERPUD2, HES4, HEXIM1, HHIP, HIRA, HK1, HLA-F, HMHB1, HMX2, HNRNPLL, HOXB3, HSD17B6, HSDL1, HSF2BP, HTRA3, HYCC2, ICOS, ICOSLG, IDE, IFT20, IGLL1, IGSF8, IL15RA, IL1B, IL27RA, IL32, IL7R, INO80, INSC, INSR, INTS8, IP6K2, IRAK1, IRX5, ITGA8, ITM2A, ITPRID2, JADE2, JAM2, JDP2, JUP, KANSL1, KANSL3, KATNA1, KBTBD2, KBTBD7, KCNIP3, KCNJ2, KCNK12, KCNS3, KCTD1, KCTD13, KCTD2, KDM1B, KHDC4, KIAA0319L, KIF22, KIF2C, KIF3A, KIFAP3, KIZ, KLC2, KLC4, KLF1, KLF4, KLHL27, KLHL3, LACC1, LAGE3, LAMP2, LAP3, LAPTM5, LARGE1, LARP1B, LCMT1, LCT, LECT2, LEMD2, LENG9, LETM1, LETM2, LGR5, LHFPL6, LILRA2, LILRB4, LIPT1, LMLN, LNX2, LONP1, LOXL1, LPGAT1, LRFN2, LRIG2, LRRC4, LRRC47, LRRC8C, LRRFIP1, LRRK1, LSM2, LYSMD3, LZTFL1, LZTS2, MAGEE1, MAN1C1, MAP2K2, MAP2K5, MAP3K12, MAPK13, MAPK7, MAPRE2, MARVELD2, MAST3, MDK, MDM2, MEA1, MECP2, MEF2D, MGARP, MIER1, MIER2, MILR1, MISO1, MKS1, MMP11, MNAT1, MOB3C, MPEG1, MPST, MRPL36, MRPL50, MRPS2, MS4A4A, MSL2, MSX1, MT1X, MT4, MTA3, MTMR6, MVB12B, MYADM, MYBPH, MYLK, MYO1A, MYO1G, MYO7A, MYOF, N4BP2, N4BP2L1, N4BP3, NAA38, NADK2, NAGA, NANS, NAPB, NAPEPLD, NAT14, NAV1, NBR1, NCK1, NCOA1, NDFIP1, NDST1, NEDD1, NEK6, NEURL1B, NEXMIF, NF1, NFATC1, NFIX, NHSL1, NIBAN3, NINL, NIP7, NLRC5, NME3, NME5, NOL4, NOTCH1, NPY, NQO2, NRDE2, NRGN, NRIP1, NRP2, NSD2, NSD3, NSRP1, NSUN2, NSUN4, NT5M, NUCB2, NUDT16, NUP37, NUP88, NYNRIN, OAF, ODAD4, ODC1, ODF2L, OFD1, OR2F1, OSBP, OSBPL5, OTUD5, OXLD1, P2RX5, P4HA2, PACSIN3, PARP1, PARP11, PARS2, PBX4, PCBP3, PCOLCE, PDE4B, PDE8A, PDIA5, PDIK1L, PDLIM7, PEX5, PGM2L1, PHC3, PHF1, PHF11, PHF12, PHOSPHO2, PHPT1, PHTF1, PIGH, PIGX, PIK3CD, PIMREG, PINK1, PINX1, PIP4K2A, PIP4K2C, PIP5K1B, PITPNM1, PITX1, PLCG1, PLCG2, PLD3, PLD4, PLEKHA8, PLS1, PLXNB1, PMM1, PMPCA, PNP, PODXL, POLR1H, POMGNT2, POMT1, POU2AF1, PPP1R1C, PPP2CB, PPP2R5D, PPP3CC, PRAF2, PRDX6, PRKACA, PRKCA, PRKCB, PRKCE, PRKCQ, PRKCSH, PRR11, PRR14, PRRT1, PSD3, PTK2, PTMS, PTPRU, PURB, PUS1, PXYLP1, QRSL1, QTMAN, R3HDM2, RAB20, RAB27B, RAB39B, RAB9A, RABEPK, RAD54L, RAI14, RALGAPA1, RALGAPB, RAP1GDS1, RAPGEF2, RARB, RASSF10, RBBP4, RBCK1, RBM33, RBMS3, RBMX2, RCBTB1, RFC1, RFX7, RGMA, RGS10, RGS18, RHBDD3, RHNO1, RHOC, RHOT1, RIC8B, RILP, RILPL1, RIPK2, RIPK4, RNF114, RNF135, RNF208, RNPEP, RPIA, RPRD1B, RPS27L, RPS6KA1, RRM2B, RTL10, RTL6, RYK, S100PBP, S100Z, SAMD13, SAP130, SARNP, SAT2, SBK1, SCARF1, SCFD2, SCN3A, SCRIB, SEC31B, SEC61G, SELENON, SELPLG, SEMA4D, SEMA6C, SERAC1, SERPINB6, SESN3, SETDB2, SFI1, SGSM3, SH2D4B, SHCBP1, SHISAL2A, SHQ1, SIAE, SIVA1, SLA2, SLAIN1, SLC11A2, SLC12A9, SLC1A3, SLC25A16, SLC25A4, SLC2A5, SLC35E1, SLC35E3, SLC35G2, SLC38A5, SLC45A4, SLC4A4, SLC52A2, SLC6A20, SLC8A1, SLC9A7, SMAD1, SMAD7, SMG9, SMURF2, SMYD4, SNAPC4, SNX27, SOAT2, SOBP, SOCS7, SOX4, SP2, SPA17, SPACA9, SPAG6, SPINT1, SPMIP5, SPOCK2, SPPL3, SRPK2, SRRD, SRSF4, SRSF8, SSB, SSBP3, SSH3, SSU72, SSX2IP, ST13, ST6GALNAC4, ST7L, STAM, STARD7, STAT5B, STIM2, STK17A, STK38, STRBP, STX10, STX16, SUPT6H, SVOPL, SWT1, SYK, SYNE3, SYNJ1, SYNRG, SYVN1, TACC1, TAS2R5, TBC1D15, TBC1D24, TBC1D2B, TBK1, TCF3, TCF4, TCP11, TEAD4, TENM1, TENM4, TEP1, TERT, TET1, TEX19, TFB2M, TFDP2, TFPI, TFPT, TFRC, TGFBR3, THEMIS, THEMIS2, THSD7A, THYN1, TIGAR, TIMM8A, TIPRL, TLCD5, TLE1, TLX2, TM2D3, TMED4, TMED9, TMEM117, TMEM121, TMEM170B, TMEM237, TMEM256, TMEM41A, TMEM52, TMEM54, TMEM62, TMEM67, TMOD2, TNFRSF17, TNFRSF1A, TNFSF4, TNRC6C, TNS1, TNS3, TOP2B, TOP6BL, TP53I11, TPD52L2, TPRN, TPX2, TRABD, TRAF3IP3, TRAT1, TRIAP1, TRIM22, TRIM39, TRIM46, TRIM47, TRIO, TRMT10C, TRO, TRPC4AP, TRRAP, TSHR, TSHZ1, TSLIG3A, TSPAN13, TSPAN14, TSPAN3, TSPAN5, TSPAN7, TTC21A, TTC33, TTC39B, TTI1, TUBG2, UBE2D3, UBE2J1, UBR2, UBR4, ULK1, UNC5CL, UQCC2, UQCC6, USP20, USP30, USP46, USP47, USP6, UXS1, VANGL1, VPREB3, VPS18, VPS37A, VPS45, VRK2, WDR33, WDR88, WDR97, WNT16, WWOX, XBP1, XKR4, XKR6, YOD1, ZBTB21, ZBTB44, ZCCHC14, ZCCHC18, ZCWPW2, ZDHHC18, ZDHHC20, ZDHHC4, ZEB1, ZFP1, ZFP14, ZHX3, ZMYM1, ZMYND12, ZMYND19, ZNF101, ZNF114, ZNF133, ZNF18, ZNF211, ZNF275, ZNF280B, ZNF304, ZNF329, ZNF335, ZNF382, ZNF445, ZNF449, ZNF512B, ZNF527, ZNF540, ZNF558, ZNF608, ZNF618, ZNF629, ZNF70, ZNF862, ZNF875, ZSCAN16, ZSCAN25, ZSCAN30, ZXDA, ZYG11B
Column: 42003_2020_1052_MOESM4_ESM.xlsx-B-ALL_cell_lines_-_inverse-Gene
Caption: SAMHD1 as the gene, whose expression displayed the most significant direct correlation (Supplementary Data **3**)  Supplementary Data 3

Genes (898): ABCB9, ABCC1, ABCC10, ABHD15, ABHD17C, ABHD4, ACAP1, ACAT1, ACBD4, ACKR3, ACO1, ACSL1, ACTL9, ADA2, ADCY6, ADCY9, ADNP2, ADO, ADPRH, AEN, AFG2A, AGGF1, AGPAT1, AKR1B1, ALDH3A2, ALDH3B1, ALG9, ALKBH5, AMMECR1, ANAPC16, ANGPTL2, ANK2, ANKEF1, ANKLE1, ANKMY2, ANKRD9, ANO6, ANXA2, AOAH, AP1S3, APOBEC3B, APOL6, AQP3, ARFGAP1, ARFGAP3, ARG2, ARHGAP15, ARHGAP17, ARHGAP9, ARHGEF12, ARPC5L, ARSD, ARSG, ARSK, ARVCF, ASB3, ASF1A, ASL, ASRGL1, ATAD1, ATP23, ATP5MC2, ATP7B, ATP8A1, ATXN3, BACE1, BAG3, BANK1, BAP1, BAX, BBS5, BCAR3, BCAS4, BCS1L, BEX5, BIRC2, BIRC3, BLNK, BNIP2, BRD2, BRD4, C11orf24, C14orf132, CABIN1, CACNA2D4, CALD1, CAMK2G, CAMK4, CAMSAP2, CAPN1, CAPN3, CARD11, CARD8, CASP6, CAST, CBX4, CCDC15, CCDC163, CCDC171, CCDC181, CCDC69, CCDC85B, CCL5, CCR8, CCSER2, CD151, CD163L1, CD180, CD2, CD200, CD244, CD28, CD3G, CD5, CD53, CD58, CD6, CD74, CD86, CD8A, CDK9, CDKN1A, CDYL, CEBPB, CELSR3, CEP104, CEP128, CEP20, CEP63, CEP85L, CEPT1, CGAS, CHCHD10, CHRNA1, CHRNA9, CHST11, CIITA, CITED2, CLCC1, CLEC2D, CLIP2, CLIP4, CLPX, CLSTN3, CLTCL1, CMIP, CNIH3, CNOT6L, CNPY4, COCH, COG1, COLGALT1, COQ2, COX11, COXFA4L3, CPM, CPNE2, CPXM1, CREB5, CRELD2, CRIM1, CRMP1, CSF2RB, CSNK1A1, CSRNP2, CSRP2, CTNNA1, CTSS, CXCL3, CXorf65, CYBA, CYBB, CYFIP1, CYRIA, CYTH3, DACT1, DBT, DCLRE1A, DCLRE1C, DDC, DDIT4L, DDX60, DEF6, DELE1, DENND1B, DENND1C, DENND3, DENND6B, DEPP1, DGKD, DHFR2, DIP2A, DMXL2, DNASE1L1, DOCK2, DPP7, DRAM1, DRAP1, DSP, DUSP15, DYRK4, ECHDC3, ECI1, ECPAS, EDEM3, EEF1AKMT2, EEF2K, EEIG1, EFNA4, EGFL7, EGLN1, EHMT1, EIF4G3, EIF5A2, ELL3, ELMOD3, ELOVL2, ELOVL5, EMID1, EML6, ENG, ENTPD1, EOGT, EOMES, EPCIP, ERCC1, ERCC4, ERGIC1, ERN1, ETS1, EVI5, EXOC4, F8, FADS3, FAH, FAIM, FAM107B, FAM169A, FAM3A, FAM43A, FAM76A, FAN1, FANCE, FBLN2, FCHO2, FCRLA, FERMT3, FGFR1OP2, FGFR3, FGFRL1, FHIP1B, FHIP2A, FHL1, FKBP14, FKBP15, FKBP4, FLAD1, FLT3, FLT3LG, FMNL1, FMO5, FOXF2, FPGS, FSD1L, FUCA1, FYB1, FZD3, FZD6, GAB1, GANAB, GATA3, GCLM, GCSAM, GDAP2, GDF9, GFI1, GFI1B, GGA2, GGH, GK5, GLDC, GLIS3, GLRX, GMIP, GNB5, GNG7, GNPTAB, GOLIM4, GOPC, GPA33, GPD2, GPM6B, GPR132, GPR174, GPR176, GPX3, GRAP2, GRB10, GRHL1, GRINA, GRK3, GRSF1, GSE1, GSK3B, GSN, GSTM3, HCST, HDAC1, HDAC5, HEATR6, HEMGN, HERC2, HERPUD2, HHIP, HINT3, HIPK1, HIRA, HLA-F, HMX2, HNRNPLL, HPSE, HSPA2, HTRA3, HYCC2, HYLS1, ICAM3, ID3, IDH3A, IFI30, IFITM1, IFNAR2, IFT20, IGFBP6, IGLL1, IGSF8, IL15RA, IL27RA, IL2RG, IL32, IMPDH1, INKA1, INPP4A, INSC, INSR, IRAG2, IRAK1, IRF2BPL, ITGA9, ITGAL, ITGB2, ITK, ITM2A, ITPR2, ITPRID2, JDP2, JMJD1C, KANSL1, KCNH2, KCNIP3, KCNQ5, KCNS3, KCTD15, KDM1B, KIAA0040, KIF13A, KIF1C, KIF21B, KIF7, KIFAP3, KIZ, KLF1, KLF9, KLHL2, KLHL3, L3MBTL4, LACC1, LAMC1, LAPTM4A, LAPTM5, LARP1B, LASP1, LAT, LAT2, LAX1, LCMT1, LCP2, LDLRAP1, LECT2, LENG9, LIME1, LIPT1, LLGL2, LMAN1, LMF1, LMLN, LONP1, LOXL1, LPGAT1, LRIG1, LRP10, LRP3, LRRC4, LRRC58, LRRC8C, LRRFIP1, LRRK1, LSMEM1, LY6G5C, LY86, LYN, LYSMD3, LZTS2, MACROD2, MAP2K5, MAP3K1, MAP3K5, MAPK12, MAPK13, MAPK14, MAPK6, MAPRE2, MARK2, MARVELD2, MAST3, MCRIP2, MDM2, MECP2, MEF2C, MEF2D, MFGE8, MFSD1, MFSD8, MGARP, MGAT4A, MGAT5B, MICALL1, MIER1, MIGA1, MILR1, MINDY1, MISO1, MNAT1, MOAP1, MOB1A, MOB3C, MORC3, MPEG1, MPPE1, MPST, MPV17, MRPS2, MS4A1, MS4A4A, MS4A7, MSL2, MSN, MSRA, MSX1, MT1F, MT1X, MVB12B, MYADM, MYEF2, MYH9, MYLK, MYO1G, MYO7A, MYOF, MYRIP, N4BP2, N4BP3, NAA30, NACA, NAGPA, NANS, NAP1L4, NBR1, NCF4, NCK1, NCOR1, NCSTN, NDFIP1, NEK6, NEK7, NEXMIF, NFATC3, NHERF1, NHSL1, NIP7, NIPA2, NIPAL2, NLRC3, NLRC5, NMBR, NME3, NME5, NOL8, NPY, NQO2, NR3C1, NRP2, NRROS, NSUN2, NSUN4, NT5DC2, NT5DC3, NT5E, NT5M, NTS, NUCB2, NUDT14, NUDT22, NUDT6, NXPE3, NYNRIN, OAF, ODAD4, ODF2L, OFD1, OGDHL, OGFRL1, OGN, ORAI3, OSBP, P2RX5, PACSIN3, PAFAH2, PAQR3, PARP11, PARP15, PBX3, PCDHGC3, PCNX2, PCSK6, PDCL, PDE8A, PDIA3, PDIK1L, PDLIM1, PDLIM7, PEBP1, PEX5, PFKFB2, PGGHG, PGM2L1, PGPEP1, PHACTR1, PHKB, PHTF1, PHTF2, PIGA, PIGK, PIGX, PIK3AP1, PILRA, PINK1, PINX1, PIP4K2A, PIP4K2C, PKDCC, PLCG2, PLCL1, PLD1, PLD3, PLD4, PLD6, PLEC, PLEKHA3, PLEKHA8, PLEKHG4, PLEKHM3, PLXDC1, PLXNB2, PLXNC1, PNP, PODXL, POLR1B, POPDC1, PPFIBP1, PPP1R14C, PPP3CC, PRELID2, PRKCB, PRKCD, PRKCE, PRKCQ, PRKCSH, PROSER2, PRR5L, PSTPIP1, PTCH1, PTK2, PTK2B, PTPN22, PTPN7, PTPRN2, PURB, PUS1, PVRIG, PYCARD, PYCR1, QRSL1, R3HDM2, RAB11FIP1, RAB27B, RAB32, RAB33A, RAB34, RAB9A, RABEPK, RABGAP1L, RAD21, RAI14, RALGAPA1, RAP1GDS1, RAPGEF2, RAPH1, RARB, RASSF10, RASSF2, RASSF3, RBBP4, RBCK1, RBM33, RBMS1, RBMS3, RBMX2, RDX, RESF1, RFESD, RFX7, RGS10, RGS18, RHBDD1, RHBDD2, RHBDF2, RHOG, RHOH, RHOT1, RIC1, RILP, RILPL1, RIPK2, RNF114, RNF135, RNF149, RNF166, RNFT1, RNPEP, ROGDI, RORA, RPIA, RPS27L, RPS6KA1, RPS6KA3, RRM2B, RTL6, RTN3, RUFY3, S100A1, S100Z, SAMD13, SAMD4A, SAMHD1, SAV1, SCAPER, SCARB1, SCFD2, SCN3A, SEC31B, SELENOW, SELPLG, SEMA4D, SEMA7A, SERAC1, SERINC1, SERPINB10, SERPINB6, SESN3, SETD6, SETD9, SETDB2, SFI1, SH2B2, SH2D1A, SH3BP5, SHB, SHC1, SHCBP1, SHOC2, SIAE, SIGLEC10, SIKE1, SIPA1, SLA2, SLAIN1, SLC11A2, SLC12A9, SLC14A1, SLC19A2, SLC25A13, SLC25A16, SLC25A38, SLC25A53, SLC26A9, SLC30A7, SLC35E1, SLC35F2, SLC38A5, SLC45A4, SLC4A4, SLC52A2, SLC8B1, SLC9A7, SMARCA2, SMARCD2, SMARCD3, SMIM24, SMURF2, SNX22, SOAT2, SOBP, SORBS1, SOX4, SPAG6, SPATS2L, SPINT1, SPNS3, SPOCK2, SPPL3, SPRING1, SPRY2, SPRYD7, SPTSSA, ST6GAL1, ST6GALNAC4, ST6GALNAC6, STAM, STARD13, STARD3, STAT3, STAT5B, STEAP3, STIM1, STK10, STK17A, STN1, STOM, STRBP, STXBP1, SULF2, SUSD3, SVOPL, SYK, SYNE3, SYNRG, SYPL1, SYTL2, SYVN1, TACC1, TADA3, TANK, TASL, TBC1D15, TBC1D24, TBC1D2B, TBK1, TCAIM, TCF7, TCIRG1, TCP11, TEAD4, TEC, TECPR1, TENM1, TEP1, TESPA1, TET1, TFB2M, TFEB, TGFBR2, TGM5, THAP5, THBS4, THEMIS, THYN1, TIAM2, TIGAR, TIPE2, TIPRL, TLE1, TLE3, TLE4, TLR1, TLR6, TMBIM6, TMC8, TMED10, TMED6, TMEM117, TMEM121, TMEM164, TMEM167B, TMEM192, TMEM220, TMEM243, TMEM39A, TMEM54, TMEM67, TMEM8B, TNFRSF1A, TNFSF4, TOP2B, TOR4A, TOX, TPRN, TPST1, TRABD, TRAF3IP3, TRIAP1, TRIM22, TRIM38, TRIM39, TRIM47, TRIO, TRPC4AP, TRUB1, TSHR, TSHZ1, TSLIG3A, TSLP, TSPAN13, TSPAN14, TSPAN31, TSPAN5, TSPAN7, TSPO, TST, TTC19, TTC21A, TTC39B, UBASH3B, UBE2D3, UBE2J1, UBR2, UBR4, UEVLD, UNC13D, UNC93B1, UQCC2, USP20, USP43, USP44, USP46, USP6, UXS1, VAT1, VDR, VPREB3, VPS18, VPS37A, VSIG10, WASHC4, WASHC5, WDR33, WDR88, WDR91, WNK1, WNT16, XBP1, XKR4, XYLT1, YPEL2, ZAP70, ZBED1, ZBTB21, ZC3H12C, ZC3H12D, ZCCHC14, ZCCHC18, ZCCHC7, ZFP3, ZFP36L1, ZHX2, ZNF114, ZNF175, ZNF382, ZNF445, ZNF521, ZNF558, ZNF570, ZNF618, ZNF619, ZNF711, ZNF862, ZSCAN16, ZSCAN25, ZSCAN31
Column: 42003_2020_1052_MOESM4_ESM.xlsx-T-ALL_cell_lines_-_direct-Gene
Caption: SAMHD1 as the gene, whose expression displayed the most significant direct correlation (Supplementary Data **3**)  Supplementary Data 3

Genes (983): A2M, ABCB4, ABCD3, ABHD18, ACADSB, ACOT8, ACTL10, ACVR2B, ACYP1, ADA, ADD1, ADGRB2, ADH5, ADI1, ADISSP, ADK, ADORA2A, AFDN, AFG3L2, AGRP, AIF1, AIP, AKAP12, AKR1A1, ALDH1B1, ALDH4A1, ALDH7A1, ALG6, AMDHD1, AMN1, AMZ2, ANK1, ANKFN1, ANKRD23, ANKRD33B, ANKRD46, ANP32B, ANXA1, AOX1, APBB1, APBB2, APCDD1, APEX1, APOC1, ARHGAP27, ARHGAP42, ARHGEF40, ARID1A, ARL11, ARMC12, ARMH4, ARPC4, ARRDC2, ARSL, ASAP2, ATG10, ATG13, ATP10D, ATP2A3, ATP5MC1, ATP6V0D1, ATP6V1G2, ATXN2, ATXN2L, AUTS2, AVEN, AZI2, B3GAT3, B4GALT2, B4GALT6, BBS10, BCL11A, BCL11B, BCL2, BCL2L1, BCL2L2, BEX3, BEX4, BICDL1, BLK, BMPR2, BNIP3L, BOLA1, BOLL, BORA, BSDC1, BTK, BUD13, C19orf73, C1GALT1, C1QBP, C1orf52, C1orf54, C6orf89, CACNA1A, CACYBP, CAMLG, CANT1, CAP2, CAPN5, CAPRIN2, CASP1, CBFA2T2, CBR1, CCDC120, CCDC34, CCDC50, CCDC81, CCDC93, CCM2, CCN2, CCNI, CCR9, CD19, CD1A, CD1B, CD1D, CD1E, CD22, CD247, CD300LF, CD3D, CD3E, CD40, CD7, CD70, CD72, CD79A, CD79B, CD82, CD9, CD99, CD99L2, CDADC1, CDC25B, CDK14, CECR2, CELF5, CENPO, CEP126, CEP135, CEP44, CEP57, CEP85, CERS6, CES3, CETP, CFAP251, CFDP1, CHCHD6, CHD7, CHI3L2, CHML, CHMP1B, CHRNA3, CHST15, CHST2, CHTOP, CIAO2A, CIDEB, CITED4, CKAP4, CKLF, CLCN3, CLEC14A, CLEC4A, CLIP3, CLNS1A, CLTC, CLUH, CMTM1, CMTM7, CMTR1, CNEP1R1, COA1, COA5, COA7, COL7A1, CORO2B, CPVL, CREBBP, CROCC, CRY1, CSF1R, CSKMT, CSTPP1, CTAG2, CTNS, CTSO, CTSZ, CUL1, CXADR, CYP2U1, CYSLTR1, DAGLB, DAND5, DBP, DCAF15, DCAF7, DCAKD, DCANP1, DDN, DDX50, DEDD2, DERA, DERL3, DGKA, DHPS, DHX33, DHX35, DHX58, DIDO1, DIP2C, DIPK1B, DIPK1C, DIXDC1, DNAAF9, DNAJC27, DNPH1, DOK3, DPYD, DRC8, DUSP1, DUSP18, EAF2, EBF1, ECHS1, ECM1, ECT2, EEPD1, EHBP1L1, EIF1AD, EIF3K, ELOVL1, ELOVL4, EML5, ENO2, ENPP4, EPDR1, EPHB4, EPHB6, EPOR, EPSTI1, ERC1, ERO1B, ESAM, ETV7, EVC2, EVL, EXD2, EXD3, EXOC5, EXT1, EXTL2, EYA4, FAAH2, FABP6, FAF1, FAM111B, FAM120B, FAM135A, FAM167B, FAM177A1, FAM20C, FAM222B, FAM241A, FBLN5, FBP1, FBXL20, FBXO25, FBXO42, FCGBP, FDFT1, FGD2, FGR, FHIP2B, FHL2, FIRRM, FJX1, FKBP8, FLII, FLYWCH2, FMNL2, FOCAD, FOXO1, FOXP4, FRA10AC1, FRMD4B, FRMD6, FSAF1, FSD1, FUOM, FXN, FYRD1, GAL3ST3, GALK2, GALNT1, GALNT14, GALNT6, GALNT7, GANC, GAS2L3, GBGT1, GDF11, GEM, GEMIN7, GEN1, GGACT, GGNBP2, GGT7, GID4, GIMAP1, GIMAP7, GJA5, GLB1L3, GLMP, GLOD4, GLRX5, GNA11, GNA12, GNAI1, GNB1L, GNB4, GNG11, GNG12, GNPDA1, GNRH1, GPBP1L1, GPC3, GPRIN1, GRK5, GRN, GSDMB, GSDME, GTSF1L, GXYLT2, HACE1, HAP1, HAPSTR1, HCK, HCN3, HDAC4, HDGF, HECTD1, HES1, HES4, HEXIM1, HGSNAT, HK1, HLX, HMHB1, HOXB3, HP1BP3, HSD17B6, HSD17B8, HSDL1, HSF2, HSF2BP, HVCN1, ICOS, ICOSLG, IDE, IDI1, IFI6, IGF2R, IGFBP2, IGSF3, IL1B, IL3RA, IL7R, INAFM1, INO80, INSIG1, INSIG2, INTS8, IP6K2, IRAK3, IRF4, IRF7, IRF8, IRX5, ITGA8, ITM2B, JADE2, JAM2, JAM3, JUN, JUND, JUP, KANK2, KANSL1L, KANSL3, KATNA1, KAZALD1, KBTBD2, KBTBD7, KCNJ2, KCNK12, KCNMB1, KCTD1, KCTD13, KCTD2, KDM3A, KHDC1, KHDC4, KIAA0319L, KIAA0930, KIF16B, KIF22, KIF2C, KIF3A, KLC2, KLC4, KLF4, KLHL14, KLHL27, KLHL28, KLHL36, KMO, LAGE3, LAMP2, LAMP5, LANCL1, LAP3, LARGE1, LCK, LCN10, LCT, LEMD2, LETM1, LETM2, LGR5, LHFPL6, LIG3, LILRA2, LILRB4, LIN28B, LITAF, LMBR1, LNPK, LNX2, LRFN2, LRIG2, LRP12, LRRC37B, LRRC47, LRRC61, LRRC63, LRRN1, LSM2, LSR, LYSMD1, LZTFL1, LZTS1, MAFB, MAGED2, MAGEE1, MAK, MAL, MAN1C1, MAP2K1, MAP2K2, MAP3K12, MAP3K9, MAP7D1, MAPK1IP1L, MAPK7, MAPKBP1, MAPRE1, MARVELD1, MBTPS1, MCFD2, MCRIP1, MDK, MEA1, MEF2A, MELK, MFAP4, MGST3, MIB2, MIER2, MKS1, MLLT3, MMP11, MOB1B, MOB3B, MOCS1, MORN3, MRPL12, MRPL36, MRPL50, MRPS12, MT4, MTA3, MTCL3, MTMR1, MTMR14, MTMR6, MYBPH, MYL6, MYLIP, MYO1A, N4BP2L1, NAA38, NADK2, NAGA, NANOS1, NAPB, NAPEPLD, NAT14, NAV1, NAXD, NCF2, NCOA1, NCOR2, NDN, NDST1, NDST3, NDUFA13, NEDD1, NEIL3, NEK8, NEMP2, NEURL1B, NF1, NFATC1, NFIX, NFYB, NHP2, NIBAN3, NIF3L1, NIFK, NIN, NINJ1, NINL, NIPSNAP3B, NLRP3, NOG, NOL4, NOL4L, NOP16, NOTCH1, NPAS2, NPC1, NPHP4, NPR2, NRDE2, NRGN, NRIP1, NRM, NSD2, NSD3, NSMF, NSRP1, NTN5, NUBP1, NUDT16, NUP37, NUP88, OCIAD2, ODC1, OR2F1, OSBPL1A, OSBPL2, OSBPL5, OTUD5, OXLD1, OXSR1, P4HA2, PAAF1, PACSIN2, PAN3, PAOX, PAPOLA, PAPSS1, PAQR7, PARP1, PARS2, PBLD, PBX2, PBX4, PCBP3, PCMT1, PCMTD1, PCOLCE, PCYT2, PDE4B, PDE7A, PDE9A, PDGFRB, PDIA5, PDIA6, PDP1, PEDS1, PELI3, PELO, PEX5L, PFKL, PGM2, PHC3, PHETA2, PHF1, PHF11, PHF12, PHF7, PHKA1, PHLPP1, PHOSPHO2, PHPT1, PIAS2, PIEZO1, PIGH, PIGU, PIGV, PIK3CD, PIMREG, PIP5K1B, PITPNM1, PITX1, PLCG1, PLCXD1, PLEK2, PLEKHA5, PLEKHH1, PLEKHM1, PLOD1, PLOD2, PLPP7, PLS1, PLXDC2, PLXNB1, PMM1, PMPCA, POLG, POLI, POLR1H, POMGNT2, POMT1, POU2AF1, PPM1A, PPM1F, PPP1R1C, PPP2CA, PPP2CB, PPP2R5D, PPP3CA, PRAF2, PRAG1, PRDX1, PRDX6, PRICKLE1, PRIM2, PRKACA, PRKAR1B, PRKCA, PRPS2, PRR11, PRR14, PRRT1, PRUNE1, PSAP, PSD3, PSD4, PSMB10, PSMD10, PSMG2, PTGDR2, PTGS1, PTMS, PTP4A2, PTPN12, PTPN18, PTPN3, PTPRU, PUDP, PXYLP1, PYCR3, QTMAN, RAB17, RAB20, RAB28, RAB37, RAB39B, RAB3D, RABEP2, RAD54L, RALGAPB, RASA1, RASA2, RBM4B, RBM7, RCBTB1, RELT, RERE, RFC1, RGL1, RGMA, RGS12, RGS13, RHBDD3, RHNO1, RHOC, RHOU, RIC8B, RIPK4, RNASEL, RNF208, RNF44, RORC, RPRD1B, RPUSD4, RTCA, RTF2, RTL10, RUNX3, RYK, S100A13, S100A16, S100PBP, SALL4, SAP130, SARNP, SAT2, SAYSD1, SBK1, SCARF1, SCD, SCN8A, SCPEP1, SCRIB, SEC22A, SEC61G, SELENON, SEMA4C, SEMA6C, SERINC3, SFT2D2, SGSM3, SH2D4B, SH3RF1, SHISAL2A, SHQ1, SIRPA, SIT1, SIVA1, SLA, SLC15A3, SLC16A6, SLC17A9, SLC1A3, SLC22A16, SLC25A32, SLC25A4, SLC27A3, SLC2A5, SLC30A5, SLC35E3, SLC35G2, SLC38A6, SLC40A1, SLC44A2, SLC4A8, SLC60A2, SLC6A20, SLC7A1, SLC8A1, SLCO5A1, SLIT1, SMAD1, SMAD2, SMAD7, SMG9, SMYD4, SNAPC4, SNTG2, SNX2, SNX25, SNX27, SOCS7, SOX7, SP2, SPA17, SPACA9, SPI1, SPMIP5, SPON2, SPOPL, SQSTM1, SRD5A3, SREK1IP1, SRPK2, SRRD, SRSF4, SRSF8, SSB, SSBP3, SSH3, SSU72, SSX2IP, ST13, ST7L, STAMBPL1, STARD7, STAT6, STAU1, STIM2, STING1, STK38, STX10, STX16, STX7, SUPT6H, SUSD4, SWAP70, SWT1, SYNJ1, SYS1, SYT1, TAS2R5, TASP1, TBC1D10A, TBC1D10C, TBC1D20, TCEAL8, TCF3, TCF4, TCL1A, TDRKH, TENM4, TENT5B, TENT5C, TERT, TEX19, TFDP2, TFPI, TFPT, TFRC, TGFBR3, THEMIS2, THSD7A, TIMM8A, TK2, TLCD5, TLR10, TLR4, TLX2, TM2D3, TMCO4, TMED4, TMED9, TMEM134, TMEM140, TMEM17, TMEM170B, TMEM185A, TMEM221, TMEM237, TMEM256, TMEM41A, TMEM52, TMEM62, TMEM71, TMEM86B, TMIGD2, TMOD2, TMPRSS3, TNFRSF11A, TNFRSF13C, TNFRSF17, TNRC6C, TNS1, TNS3, TOMM34, TOP6BL, TP53I11, TPD52L2, TPX2, TRAF3IP2, TRAK1, TRAT1, TREML2, TRIM44, TRIM46, TRMT10C, TRO, TRRAP, TRUB2, TSPAN3, TSPYL2, TSPYL4, TSTD1, TTC33, TTC39C, TTI1, TUBG2, UBASH3A, UBE2K, UFC1, ULK1, UNC5CL, UNKL, UPRT, UQCC6, USP11, USP30, USP34, USP47, UVSSA, VANGL1, VAPA, VAPB, VPREB1, VPS26C, VPS37C, VPS45, VRK2, WASL, WDFY4, WDR59, WDR81, WDR97, WWOX, WWP2, XKR6, YOD1, YPEL3, ZBTB14, ZBTB44, ZBTB47, ZBTB7B, ZC3H6, ZCCHC9, ZCWPW2, ZDHHC18, ZDHHC20, ZDHHC4, ZEB1, ZEB2, ZFHX3, ZFP1, ZFP14, ZHX3, ZMYM1, ZMYND12, ZMYND19, ZMYND8, ZNF101, ZNF133, ZNF165, ZNF18, ZNF211, ZNF264, ZNF275, ZNF280B, ZNF296, ZNF304, ZNF329, ZNF335, ZNF449, ZNF485, ZNF512B, ZNF527, ZNF529, ZNF540, ZNF589, ZNF593, ZNF599, ZNF608, ZNF629, ZNF670, ZNF70, ZNF704, ZNF771, ZNF805, ZNF875, ZNRF1, ZSCAN12, ZSCAN30, ZSWIM6, ZXDA, ZXDB, ZXDC, ZYG11B
Column: 42003_2020_1052_MOESM4_ESM.xlsx-T-ALL_cell_lines_-_inverse-Gene
Caption: SAMHD1 as the gene, whose expression displayed the most significant direct correlation (Supplementary Data **3**)  Supplementary Data 3

Paper: PMC7314829 (part 2 of 2)
